Gene lists read by software from the paper's tables and supplementary files (Rummagene). Names were converted to human gene symbols, whatever the organism studied; row order is not kept.

Genes (14): HCRTR2, ILF2, NR3C2, RPE65, TULP3, PTH2, ADORA1, KCNJ3, NLGN4X, MAPKAPK3, RASL11A, EHD3, PRKX, HTR5A
Column: v1.xml-Table_5-Gene_Symbol

Paper: PMC3166550
